Paper: PMC8611915
Source: Rummagene, which extracts columns of genes from supplementary tables. Genes are given as human symbols even where the study used another organism, and not in the table's order.

Column: 12864_2021_8148_MOESM3_ESM.xlsx-Sheet1-Gene; 12864_2021_8148_MOESM5_ESM.docx-9-Table_S10_Genotyping_Results_of_Sample_No_1_by_Multiplex_UPIP-qPCR; 12864_2021_8148_MOESM5_ESM.docx-10-Table_S11_Genotyping_Results_of_Sample_No_1_2_by_Microarrays
Caption: In this study, the genotypes of rs671, rs1057910, rs992**3**  Additional file 3. GenBank accession numbers
Genes (12): DPYD MTRR APC ALDH2 XRCC1 ABCB1 MTHFR ADD1 GSTP1 ADRB1 VKORC1 CYP2C9

Column: 12864_2021_8148_MOESM5_ESM.docx-0-Table_S1_Primers_for_Sanger_Sequencing
Caption: In this study, the genotypes of rs6**7**  Additional file 5. Supplementary Tables
Genes (13): ADD1 MTHFR MTRR XRCC1 APC VKORC1 GSTP1 ABCB1 ADRB1 CYP2E1 DPYD ALDH2 CYP2C9

Column: 12864_2021_8148_MOESM5_ESM.docx-1-Table_S2_Primers_for_UPIP-qPCR
Caption: In this study, the genotypes of rs6**7**  Additional file 5. Supplementary Tables
Genes (14): MTHFR ADRB1 GAPDH GSTP1 XRCC1 DPYD ADD1 VKORC1 APC MTRR ALDH2 CYP2C9 CYP2E1 ABCB1

Column: 12864_2021_8148_MOESM5_ESM.docx-4-Table_S5_Primers_and_Probes_for_TaqMan_Probe-qPCR; 12864_2021_8148_MOESM5_ESM.docx-5-Table_S6_Primers_for_KASP
Caption: In this study, the genotypes of rs6**7**  Additional file 5. Supplementary Tables
Genes (5): MTRR MTHFR VKORC1 CYP2C9 ALDH2

Column: 12864_2021_8148_MOESM5_ESM.docx-7-Table_S8_Primers_for_Preparation_of_DNA_Standards_Containing_Specific_SNPs; 12864_2021_8148_MOESM5_ESM.docx-8-Table_S9_Amino_Modified_Probes_for_Microarrays_1
Caption: In this study, the genotypes of rs6**7**  Additional file 5. Supplementary Tables
Genes (13): MTRR DPYD ALDH2 MTHFR CYP2C9 ADRB1 APC GAPDH VKORC1 ADD1 GSTP1 XRCC1 ABCB1
